Paper: PMC10310748
Gene lists read by software from the paper's tables and supplementary files (Rummagene). Names were converted to human gene symbols, whatever the organism studied; row order is not kept.

Column: 41467_2023_39603_MOESM4_ESM.xlsx-Fig3C_compound_eye_development-Preferred_name
Caption: and contracted OGs: the aquatic lineages presented a higher degree of parallel evolution (e.g., **1**)  Supplementary Data 1
Genes (11): AFTPH, AP1G1, ASAP1, ATXN2, EYS, FZR1, MYO5A, OPA1, RBBP6, SDK2, SNTG1

Column: 41467_2023_39603_MOESM6_ESM.xlsx-SupplDataFile3-Preferred_name
Caption: and point mutations contribute to evolutionary novelty, through the process of gene duplication and divergence**3**  Supplementary Data 3
Genes (88): ADAM22, ADAT1, ADCY9, AGBL2, AJM1, AMPD3, ARFGEF1, ARFGEF3, ARHGEF12, ARHGEF17, ARHGEF6, ASCC3, ATAD2, BCKDHB, CC2D2A, CDH23, CELSR2, CEP89, DCHS2, DCLRE1C, DDR2, DOCK2, DOP1A, DTX1, EIF2AK1, EP400, EPB41L4B, ERCC2, EVX1, FBN1, GABBR1, GFI1B, GSTCD, GUCY1A2, HYDIN, ITPK1, KCNQ1, KLHL10, KMT2E, LCORL, LRP1B, MAP1B, MAP3K13, MELTF, MTCL3, MYCBP2, NAP1L1, NCAPH, NELL2, NF1, NOS1, NOTCH1, NXN, OCA2, PABPC4, PGAP1, PIK3R4, PLCB4, PLCE1, PLEKHA5, POPDC3, POU6F2, PRDM1, PRLHR, PRTG, RIC1, ROBO1, SALL1, SETX, SIAH2, SLC4A1AP, SLC7A14, SPTBN1, SYT15, TACR2, TIAM1, TLN1, TMEM132E, TONSL, UBB, UBR4, VPS13B, VWA8, WDFY3, WDR62, ZEB2, ZNFX1, ZNRF2
